Paper: PMC12041266 (part 13 of 14)
Source: Rummagene, which extracts columns of genes from supplementary tables. Genes are given as human symbols even where the study used another organism, and not in the table's order.

Column: 41467_2025_59427_MOESM4_ESM.xlsx-FuncAnnoCluster-Unnamed_373
Genes (8): H2BC12, CUX1, FOXA2, SMAD2, MLXIP, SGK1, TRIM27, MIDEAS

Column: 41467_2025_59427_MOESM4_ESM.xlsx-FuncAnnoCluster-Unnamed_374
Genes (8): CHD5, NOL7, ZNF354B, SMAD4, H2BC13, ZNF721, SPEN, SERTAD2

Column: 41467_2025_59427_MOESM4_ESM.xlsx-FuncAnnoCluster-Unnamed_375
Genes (8): SEPHS1, IDH1, XIAP, RTRAF, TNFAIP3, SFPQ, ZSCAN9, H2AZ2

Column: 41467_2025_59427_MOESM4_ESM.xlsx-FuncAnnoCluster-Unnamed_376
Genes (8): CPSF3, RELA, BSN, CNBP, H2BC15, TEFM, ADAR, TTF1

Column: 41467_2025_59427_MOESM4_ESM.xlsx-FuncAnnoCluster-Unnamed_377
Genes (8): PCNP, SCAPER, CARF, FOXB1, IRF2BPL, PHF11, ZNF181, NUP50

Column: 41467_2025_59427_MOESM4_ESM.xlsx-FuncAnnoCluster-Unnamed_378
Genes (8): ARNT2, SLX4, SMAD6, ARSA, ZC3H7A, FOXJ2, ARHGAP35, LUC7L3

Column: 41467_2025_59427_MOESM4_ESM.xlsx-FuncAnnoCluster-Unnamed_379
Genes (8): HOXA10, IRF5, ACTN2, MND1, CUX1, ZC3H7B, CAVIN1, BSPRY

Column: 41467_2025_59427_MOESM4_ESM.xlsx-FuncAnnoCluster-Unnamed_380
Genes (8): PFDN6, ZFP2, ARID3A, ZNF83, ZNF385A, GNAO1, SERTAD2, NFYA

Column: 41467_2025_59427_MOESM4_ESM.xlsx-FuncAnnoCluster-Unnamed_381
Genes (8): NSMCE2, NFYB, ITGB3BP, KLF2, GNAL, KDM6A, ZNF84, EXOSC9

Column: 41467_2025_59427_MOESM4_ESM.xlsx-FuncAnnoCluster-Unnamed_382
Genes (8): EBF4, DMRT3, CCT8, KDM6B, SLFN5, GNAS, PML, ZNF85

Column: 41467_2025_59427_MOESM4_ESM.xlsx-FuncAnnoCluster-Unnamed_383
Genes (8): ERN1, CYCS, EXOSC3, TCEA1, KLF5, KLF10, THAP4, USP16

Column: 41467_2025_59427_MOESM4_ESM.xlsx-FuncAnnoCluster-Unnamed_384
Genes (7): CCT5, MAN2B1, KLF12, ZNF195, ZNF91, ZNF354A, TEF

Column: 41467_2025_59427_MOESM4_ESM.xlsx-FuncAnnoCluster-Unnamed_385
Genes (8): ZNF738, POLDIP3, IFT25, FOXA2, THAP6, PAK4, TIMELESS, KLF13

Column: 41467_2025_59427_MOESM4_ESM.xlsx-FuncAnnoCluster-Unnamed_386
Genes (8): ZNF354B, TSNAX, ERCC2, MMP2, LMX1B, NEIL2, DYRK4, POMP

Column: 41467_2025_59427_MOESM4_ESM.xlsx-FuncAnnoCluster-Unnamed_387
Genes (8): POLR3F, HSPD1, RANBP1, PPA1, SUPT6H, USP45, ZSCAN9, KDM5C

Column: 41467_2025_59427_MOESM4_ESM.xlsx-FuncAnnoCluster-Unnamed_388
Genes (8): POLD1, CHD5, ZNF837, ARAP3, ZNF613, TTF1, H2BC7, TAF5L

Column: 41467_2025_59427_MOESM4_ESM.xlsx-FuncAnnoCluster-Unnamed_389
Genes (8): ARAP1, CARF, ADAR, PDCD2, TRA2A, NPM1, CAMTA1, CSNK2B

Column: 41467_2025_59427_MOESM4_ESM.xlsx-FuncAnnoCluster-Unnamed_390
Genes (8): KLF15, BCL9L, SSBP1, CAVIN1, RALY, ARHGAP35, MT1F, TENT4B

Column: 41467_2025_59427_MOESM4_ESM.xlsx-FuncAnnoCluster-Unnamed_391
Genes (8): H2BC5, ZNF850, IRF2BPL, HOXA10, TTC14, SMAD2, SUCLG2, PJA1

Column: 41467_2025_59427_MOESM4_ESM.xlsx-FuncAnnoCluster-Unnamed_392
Genes (7): NECAB1, ZC3H7A, AGAP9, ZNF83, NFYB, CBX6, NIFK

Column: 41467_2025_59427_MOESM4_ESM.xlsx-FuncAnnoCluster-Unnamed_393
Genes (7): ZNF181, CASZ1, PLEKHA2, ZNF84, AGAP6, SMAD4, ZC3H7B

Column: 41467_2025_59427_MOESM4_ESM.xlsx-FuncAnnoCluster-Unnamed_394
Genes (7): ARID3A, NOS1, ZNF85, AUTS2, H2BC4, AGAP5, MTARC1

Column: 41467_2025_59427_MOESM4_ESM.xlsx-FuncAnnoCluster-Unnamed_395
Genes (7): RANBP9, UFM1, DHX9, ERN1, KDM6A, PDXK, CBX3

Column: 41467_2025_59427_MOESM4_ESM.xlsx-FuncAnnoCluster-Unnamed_396
Genes (7): KRAS, PHF11, ZNF91, USP16, TSHZ1, MIS18A, BCKDHA

Column: 41467_2025_59427_MOESM4_ESM.xlsx-FuncAnnoCluster-Unnamed_397
Genes (7): TIMELESS, RGS12, OMA1, ZNF195, SUPT5H, KDM6B, KIF26B

Column: 41467_2025_59427_MOESM4_ESM.xlsx-FuncAnnoCluster-Unnamed_398
Genes (7): HNRNPA2B1, LMX1B, RPAP2, SUGT1, SMAD6, RNF8, KLF10

Column: 41467_2025_59427_MOESM4_ESM.xlsx-FuncAnnoCluster-Unnamed_399
Genes (7): TCEA1, ZCCHC9, KLF12, ABCE1, RNF7, ZBTB3, NR4A3

Column: 41467_2025_59427_MOESM4_ESM.xlsx-FuncAnnoCluster-Unnamed_400
Genes (7): RNF5, SUPT6H, KLF13, KIAA1958, RBMX, ZMPSTE24, BHLHE40

Column: 41467_2025_59427_MOESM4_ESM.xlsx-FuncAnnoCluster-Unnamed_401
Genes (7): TAF5L, RAN, GLRX3, PDLIM3, ZNF829, ZNF354A, KDM5A

Column: 41467_2025_59427_MOESM4_ESM.xlsx-FuncAnnoCluster-Unnamed_402
Genes (7): ZNF708, KDM5C, TOMM5, CAMTA1, ARAP3, RPL26L1, PDLIM2

Column: 41467_2025_59427_MOESM4_ESM.xlsx-FuncAnnoCluster-Unnamed_403
Genes (6): POLD1, BCL9L, NUAK1, THRA, ZNF354B, ARAP1

Column: 41467_2025_59427_MOESM4_ESM.xlsx-FuncAnnoCluster-Unnamed_404
Genes (6): MPHOSPH6, MKNK2, SMAD2, GLRX2, ZNF706, MIDEAS

Column: 41467_2025_59427_MOESM4_ESM.xlsx-FuncAnnoCluster-Unnamed_405
Genes (6): KLF15, UBE3D, ZNF703, HMGB3, MTA3, CBX6

Column: 41467_2025_59427_MOESM4_ESM.xlsx-FuncAnnoCluster-Unnamed_406
Genes (6): DPH3, KDM4B, PJA1, CHD5, ZSCAN9, SMAD4

Column: 41467_2025_59427_MOESM4_ESM.xlsx-FuncAnnoCluster-Unnamed_407
Genes (6): AUTS2, DPY30, CHURC1, TGFBR2, CWC25, ZNF823

Column: 41467_2025_59427_MOESM4_ESM.xlsx-FuncAnnoCluster-Unnamed_408
Genes (6): AFF3, CBX3, TTF1, NOS2, AGAP9, NAALAD2

Column: 41467_2025_59427_MOESM4_ESM.xlsx-FuncAnnoCluster-Unnamed_409
Genes (6): PHF11, CHD1, BASP1, ZNF181, ZNF700, AGAP6

Column: 41467_2025_59427_MOESM4_ESM.xlsx-FuncAnnoCluster-Unnamed_410
Genes (6): SUPT5H, AGAP5, AFF4, ARHGDIA, HIVEP2, LIMK1

Column: 41467_2025_59427_MOESM4_ESM.xlsx-FuncAnnoCluster-Unnamed_411
Genes (5): SFR1, RIMKLB, SMAD6, ZNF84, OAS3

Column: 41467_2025_59427_MOESM4_ESM.xlsx-FuncAnnoCluster-Unnamed_412
Genes (5): LYAR, H2AC7, NR4A3, SNAPC2, ZNF195

Column: 41467_2025_59427_MOESM4_ESM.xlsx-FuncAnnoCluster-Unnamed_413
Genes (5): H2AC4, NRXN2, RAB11FIP4, MYBL2, BHLHE40

Column: 41467_2025_59427_MOESM4_ESM.xlsx-FuncAnnoCluster-Unnamed_414
Genes (5): LMO7, LRRFIP1, KDM5A, ZBED3, ATP1A3

Column: 41467_2025_59427_MOESM4_ESM.xlsx-FuncAnnoCluster-Unnamed_415
Genes (5): NT5C2, ZNF385A, NUS1, KDM5C, SELENOS

Column: 41467_2025_59427_MOESM4_ESM.xlsx-FuncAnnoCluster-Unnamed_416
Genes (5): EGR1, UTP15, RNF5, THRA, CCNE1

Column: 41467_2025_59427_MOESM4_ESM.xlsx-FuncAnnoCluster-Unnamed_417
Genes (5): SCN8A, DTNA, KLF10, MIDEAS, PDLIM3

Column: 41467_2025_59427_MOESM4_ESM.xlsx-FuncAnnoCluster-Unnamed_418
Genes (5): MAP7D1, KLF12, HMGB3, MICAL2, PDLIM2

Column: 41467_2025_59427_MOESM4_ESM.xlsx-FuncAnnoCluster-Unnamed_419
Genes (5): ZBTB9, KLF13, CMPK1, POLD1, CHD5

Column: 41467_2025_59427_MOESM4_ESM.xlsx-FuncAnnoCluster-Unnamed_420
Genes (5): DPY30, ETV3, PPIG, ACER2, GNA11

Column: 41467_2025_59427_MOESM4_ESM.xlsx-FuncAnnoCluster-Unnamed_421
Genes (5): PPIA, AFF3, MKNK2, ARID1B, TRMT13

Column: 41467_2025_59427_MOESM4_ESM.xlsx-FuncAnnoCluster-Unnamed_422
Genes (5): CHD1, UTF1, PDSS1, ZCCHC8, CALM1

Column: 41467_2025_59427_MOESM4_ESM.xlsx-FuncAnnoCluster-Unnamed_423
Genes (5): MTA3, KLF15, ZCCHC7, CALM2, AFF4

Column: 41467_2025_59427_MOESM4_ESM.xlsx-FuncAnnoCluster-Unnamed_424
Genes (5): DTX1, GALNT6, SFPQ, APOBEC3B, SFR1

Column: 41467_2025_59427_MOESM4_ESM.xlsx-FuncAnnoCluster-Unnamed_425
Genes (5): ZFP36L1, ELF4, TP73, SNAPC2, KDM4B

Column: 41467_2025_59427_MOESM4_ESM.xlsx-FuncAnnoCluster-Unnamed_426
Genes (5): MYBL2, RAI1, IRF5, ZCCHC12, NOS2

Column: 41467_2025_59427_MOESM4_ESM.xlsx-FuncAnnoCluster-Unnamed_427
Genes (5): GALNT2, LRRFIP1, ITGB3BP, COL18A1, COP1

Column: 41467_2025_59427_MOESM4_ESM.xlsx-FuncAnnoCluster-Unnamed_428
Genes (5): USP16, IRAK1, ZNF385A, ZNF181, TOP2B

Column: 41467_2025_59427_MOESM4_ESM.xlsx-FuncAnnoCluster-Unnamed_429
Genes (5): B3GAT1, CETN2, UTP15, CALD1, ZNF195

Column: 41467_2025_59427_MOESM4_ESM.xlsx-FuncAnnoCluster-Unnamed_430
Genes (5): CETN3, LIMK1, RIPK1, KLF10, TAF9

Column: 41467_2025_59427_MOESM4_ESM.xlsx-FuncAnnoCluster-Unnamed_431
Genes (5): ATP2B3, OLA1, TAF1D, LLPH, KLF12

Column: 41467_2025_59427_MOESM4_ESM.xlsx-FuncAnnoCluster-Unnamed_432
Genes (5): MARK4, OTUD7A, ERBB4, HSPE1, KLF13

Column: 41467_2025_59427_MOESM4_ESM.xlsx-FuncAnnoCluster-Unnamed_433
Genes (5): SOD2, MXI1, ZC3H14, ETV3, TSLIG1

Column: 41467_2025_59427_MOESM4_ESM.xlsx-FuncAnnoCluster-Unnamed_434
Genes (5): ERCC2, ARID1B, ZNF808, BCL9L, TBX20

Column: 41467_2025_59427_MOESM5_ESM.xlsx-hyperme_KO_vs_WT-array_gene
Genes (1870): PSMD6, ZNF521, PALD1, CLCC1, OSMR, LAMA1, HLA-DMB, TRABD, TOMM7, LOXL3, PRG4, MYBL2, TLE6, MGMT, RTN4RL1, ZNF546, ERLIN1, RIMS4, MKI67, NKD2, PGR, IFNAR2, USP44, CALCOCO1, MAP3K9, TNRC6B, ASGR1, PRMT2, GTF2I, IGDCC4, MKLN1, CAMKK1, CBR3, MAT1A, PRDM8, NR1H3, ETFDH, CYP51A1, TCF7L1, MBP, GFM2, ZDBF2, PCK2, SLBP, SLC25A17, CPAMD8, NAT1, MEA1, MAP2K5, CRLF3, ITPR2, HTRA3, C1GALT1, SUSD6, KCNB2, BOC, NDRG4, RGS3, SLC41A3, BLOC1S4, CHORDC1, ZFYVE26, SFXN4, MAP2K3, BLZF1, MRPL3, AMBRA1, OCIAD1, ETFRF1, PTPRH, ELF1, LRRC26, ACSL3, PRTFDC1, CDH23, SSU72, FGGY, NADK, DEPDC1B, TAX1BP3, CCDC9, MRPL58, KCNH2, LIG3, AARSD1, NR2F2, FGF18, TMOD2, ACTR3, NEU1, ASS1, ZBTB47, EMP3, CHD3, GBF1, BORCS5, SYNC, LOXL4, RBM17, COQ10A, DHX40, CBX1, DPYSL2, ZNF302, MAP3K3, ZNF287, CTDP1, THRA, HSCB, ZNF419, ANKRD63, XRCC5, MCUB, CNNM4, MAPRE3, SSB, LRRC7, OLAH, PHF7, MCAM, TMEM229B, SYTL1, HOXC8, EIF3J, RAB3D, TRAF3, TMEM108, ZNF469, ALDH1A3, CRIP3, USP22, APBB1, COBL, KIAA0040, VARS2, TGFBR3, FOXN3, PDIA6, DBNDD2, ZNF331, UPP1, RPL24, CXCL16, BAHD1, DENND2B, NUCB2, ENPP2, SBF2, C6orf141, PRRT4, RACGAP1, CPM, B3GALT1, TSPAN11, MAPK15, AKAP8L, ZNF471, MRPL1, ZNF527, DNALI1, LTBP3, MN1, LPAR6, ITCH, LRRC8E, DHX8, COMMD8, NOL10, DNAJC22, PAQR4, E2F5, HEATR5A, TCEA1, POLR3D, HDAC9, MYO18A, LRRC8A, IQCN, SIPA1L1, HLCS, FARP1, CISD3, MYCBP, SPINT1, MT1F, MRPL34, EAPP, ENO3, GPM6A, CDC42BPA, NFIC, KIF3A, ZNF446, TANK, ARHGAP1, CLSTN1, SLC4A3, NEUROG3, TMEM63C, NDUFAF1, KCNIP1, UBE3B, ZNF117, EBI3, OTULINL, FAXDC2, RNF169, FCHO1, FHIP1A, SSBP1, ALKBH7, CLIC5, SUMF2, C2CD4A, FAM216A, PLPP3, SLC39A10, RBCK1, ANKS1B, STAT3, TOX2, MYD88, GNAO1, SYBU, TBX1, ZNF195, MBD5, ZBTB17, ZSCAN2, CORO2A, CYFIP2, HNMT, TMEM45A, SLC35D2, KHK, GOLGA3, ABHD6, TTLL3, AGA, RASSF2, SLC26A5, CCNH, SUB1, ADPRHL1, LMNB2, NLRP6, SMAD7, PTK6, FAM131B, AKT1, NUS1, SMARCA4, RPS6KL1, OCIAD2, NCOA7, VANGL1, SMARCA2, MYH3, TOM1L2, RABGAP1, GPRC5B, LRRFIP1, EPB41L5, GDF7, ATP2A2, SLFN13, SHROOM3, EHBP1L1, PIANP, IDH2, TEX14, GPATCH8, KIAA0930, DDX19A, TMEM101, HSPA2, CHD5, BAIAP3, FBXO32, DAPK1, RAB11FIP1, SLC4A11, HSD17B6, COLGALT1, TFR2, ICOSLG, VGLL4, EVL, DHFR2, PRR7, NME2, BHLHA15, ZNF260, BCL9L, APBA2, GALNT18, LONP1, HNRNPA3, TTC4, PFDN4, CASP8, SAMD9, NEDD4L, ZNF426, ZSCAN20, AKAP9, MYT1, CDK14, BARHL2, RWDD4, ATP13A2, CEP192, CAPN1, NDUFB8, CARS2, PRKD2, FDX1, ENDOD1, SH3BP4, POLR1H, DYNLL1, NSUN6, SYDE1, PIWIL2, IL18, DYNC1H1, SLC35B3, NADSYN1, SGK1, ZMYM6, FAM234B, GFAP, UBE4A, EPSTI1, CNTROB, ATG2B, SERPING1, MBIP, CCDC43, CBL, MTPAP, ELOVL2, ZNF485, MPDZ, VHL, MYPOP, NEO1, LMBR1, CLSTN2, ZNF599, PLCXD2, EIF3G, DNASE2, FNDC3A, NECAB1, ZNF605, MMP11, CREBL2, COX5B, SPICE1, MCM4, ZNF32, KLF2, S100B, ARHGEF38, ARVCF, ARHGAP10, PRKCSH, SNCG, STXBP5L, TMEM41B, RIN3, ZDHHC22, SYNGR1, TERF1, MACROH2A1, PPARA, CALCB, SORL1, DSTN, STBD1, SLC7A11, LTBP1, CASP3, TCF4, ORAI2, CALM2, PHF2, CCNL1, ATG14, CCN6, CMIP, GBA2, VGF, ZNF808, THTPA, ST6GALNAC4, SCIN, ABTB3, UCKL1, STRBP, NUP50, HUNK, MTCL2, LEAP2, RAP1GAP2, RBM47, CORO2B, CDC25C, RILPL1, EDEM1, MEIS3, CREB1, ZNF749, PITPNA, ADNP2, SLC27A3, NEK2, FLYWCH1, NLRX1, GRAMD1B, RPRD2, TXLNA, CLU, CNTN1, NKX2-2, ELK3, TMEM140, ZNF837, GTPBP8, ARID5B, INTS3, DTX1, ZNF398, ACO1, MORN1, BZW1, SEC23B, SLC68A1, RERE, GALR3, OBSCN, MARK2, OLFML2A, RHBDD2, RASGRP2, TMEM237, NYNRIN, ZNF780B, GLOD4, ZC3H14, CSPG5, ABHD10, TECPR1, PHLPP2, DERA, C1QTNF3, HLA-C, VASH1, TEKT3, DNER, MUL1, RANBP10, PTK2B, C19orf44, RNF24, M6PR, LAMB1, AP2B1, CHAC2, MYO1C, RELB, TPI1, AARS1, GGA3, OTUD7B, MUC3A, TMOD3, ZNF274, TRIM38, SCMH1, TBCD, C8orf76, ABHD2, PTCH1, TAX1BP1, PARP14, SEPTIN3, EDC4, NIPSNAP3A, NARS2, EID1, STXBP3, AEN, DNAJC1, GAB2, MBD4, PSAP, ALDH8A1, NUDT17, DIAPH3, ZNF468, CPSF4, UBXN1, STPG1, SETMAR, CACNA1I, RFX6, TP53INP2, MATN3, TTLL11, MMP15, ZP3, SEC14L1, ZNF225, AKAP13, STX18, SNRPE, HSPG2, PREX1, PANK1, MRPL42, ANXA6, WDR24, HERC1, MMS19, NUB1, SEMA4C, NALCN, NENF, HSPA4, CNDP2, LGALS1, CSTF3, GNAI1, BEST4, WNK2, ELAPOR2, INTS6, TMEM121, GLRX3, RABGGTA, DNAL1, COPS9, TOX, ARHGEF1, LRP4, DCTN2, PRX, CADPS2, ACSS2, MYADM, CCDC15, KCTD1, PRSS23, ABLIM2, DNAJC18, SDC3, ARHGEF37, PTGIS, FAM174B, RAB29, ZNF212, SPART, PARP9, FKBP15, ARL4A, LRRC39, PTX3, SLC39A6, PSMA4, PRR14, CMC1, GPR137, LMNA, CATSPERB, GPR108, KCP, CFAP263, TEF, MICAL2, TMEM126B, SCPEP1, MEAF6, POLG, CHRNB2, SRGAP3, P2RX6, RAB31, COG5, IFT80, EIF3L, PRDM6, PLEKHG5, HOXC6, IQGAP1, DDX52, FKBP9, FOXK1, MYRFL, PPP2R5C, SEMA3A, TTLL1, ZNF709, CYP26B1, LRRC66, PCSK6, NGEF, USP30, CD2BP2, SLC35C1, WASHC3, RING1, ZNF500, PGAP6, SRSF9, ZSCAN18, H2BC15, CDC25B, FOXP1, RAP1A, IFT57, CRY2, FBXW4, CASP6, PGS1, CEP41, TET2, PKIG, SLC8A3, CYTH1, KRT19, RARB, PPP2R2B, PITPNM1, CARHSP1, CDA, SFRP5, GALC, CAMTA2, GALK1, FECH, SLC39A11, GALNT11, TNK1, HINT1, DNAJB6, DDR1, GMPR, DHX15, ATG4C, GABARAPL1, NFIA, FGFR1, GFI1, FAM169A, CDK18, A4GALT, FCGBP, TRAM1L1, C1orf116, FCGRT, LYN, ACTMAP, SLC38A4, MTMR4, TRIP10, POU2F1, MCC, FAM180B, LRP8, UBFD1, EIF3D, MAGEF1, MATK, RFX5, UTP4, ATP6V1B2, HABP4, ASTN2, FLT1, ERICH5, VPS4B, MRPL10, ANKRD52, ZNF570, GALNT9, SLC6A17, DRC11, PTGS2, NDUFA5, TMEM126A, CRACR2A, SDC4, B4GAT1, ECH1, NOXO1, ARHGAP17, ARHGEF39, HAP1, DPF1, VTA1, ZDHHC17, BAALC, KNL1, NTMT1, ZMYM1, RAB4A, ATP5PD, ITGA5, MAP3K1, UNC5B, PPM1M, DVL3, SECISBP2L, GNL2, NUCB1, CCNO, AFF1, CCT2, FBXL8, DPYSL5, HES6, LIN7A, PLEKHA2, SHKBP1, ACSM3, HCN2, SPDYA, TTC39A, LIF, CDO1, ZNRF1, PEX11G, PTBP2, CACNB3, GPR160, WARS2, FOXO1, BMF, KIF20A, GPC6, GTF2IRD1, CHPT1, PYROXD2, CMTM7, SALL2, SMKR1, SND1, ANGPT1, RAB5IF, MAPK11, NOTCH3, KRT8, ADCY5, MED24, ZNF268, TSNARE1, INPP5K, BMP5, WIPF2, KIF5A, NOVA1, ZNF793, CNTFR, USP16, PAMR1, CELSR2, NMNAT2, SYT6, CILP2, TAP2, PSEN1, SEMA4G, OMG, SYT12, YPEL4, YIF1A, RAPGEF5, TMEM70, PPT2, SHANK3, MED31, ZNF362, TUBG2, ACTR2, ZNF721, TTYH3, YLPM1, KCTD11, PDCL3, RAG1, RUNX3, PDCD2, SMC1B, PFDN2, IFNGR1, EPHA10, PMEPA1, IMPDH1, CCDC88C, DTD2, ZNF257, SRSF7, SPSB4, MOB3C, APPL2, N4BP2, GPSM1, MRPS22, STRN4, CC2D1A, DNAJC6, CACNG6, ANO8, EIF3F, TLX1, ANK1, CD58, PON2, ZMIZ1, NFATC3, FNDC4, FYCO1, CCNI2, CD82, CNTNAP2, TUBA1C, TCHP, TNFSF12, DENND5A, FOXA2, CABYR, RASL10B, PURA, CERK, SH3RF2, PRPF40B, SCP2, CLEC16A, ADAMTS7, KCND2, LAYN, TMCO1, LENG9, CSNK1G1, DMTN, ZNF266, WNT3A, STING1, GON4L, ARL14EP, FABP3, C1QL1, CHD8, LRP2, TNIP1, PDZRN3, FSCN1, LMO7, TNFAIP1, EPHA2, LAMA5, JPT1, SLC27A2, UNC5A, NMI, PNPLA6, ACSL1, DLGAP1, DRAP1, PROX2, DICER1, ZSCAN16, DPYSL4, CCM2, TANC2, FRZB, RMDN2, FKBP2, VDAC1, WDR48, RORA, KLHL5, UTP6, GABBR1, OLFM1, SP100, AHNAK, DSG2, NOTCH1, CYB561D1, C2orf69, LGMN, ITGA2B, IRX4, CMYA5, MRM3, SLC35A3, BRICD5, FSTL4, EML5, HSD17B4, COMMD9, HDAC4, MEGF8, NDUFS5, PRMT6, KISS1R, PICK1, RNF44, NDUFAF3, ATP2A1, CUL4A, NDRG2, ARTN, SSUH2, TUB, GPRC5D, SNRPB2, PLEKHG4, ZNF613, UBL4B, ZDHHC4, NTNG2, CUL7, ITM2C, ACTR3B, NOS1AP, DCAF8, CFAP90, HPS1, RPP14, KCNQ4, SSH3, SNX24, ARHGAP12, TUBGCP2, TUBB3, LASP1, WNT8A, POP5, CECR2, PTGER2, DBI, TK2, MAPKBP1, CHD6, ZNF254, NOL12, C22orf23, IL10RA, PECR, FKBP1A, KLHL14, SSH1, C6orf47, SBNO2, NCAPG2, ATXN3, GLO1, TTC13, GABARAPL2, PIP4P1, TRMT61B, PHPT1, CCBE1, CHRNB4, VRK1, ZRANB1, VPS26C, PLTP, MSANTD3, MYT1L, BACE1, RBMS1, NEK4, KLHL36, LIPG, RTN2, ROBO3, COL21A1, VSTM2L, HPCA, MRPS6, WIPF1, PFDN6, RRBP1, PTPA, RYR1, TIAM1, SRPK1, CAPZB, ZNF341, TMEM134, ASPHD2, CLCN7, FBRS, PRDM2, SBK1, RBM6, SIN3B, EEF1E1, TMEM91, BCR, OCLN, CMPK1, SNAPC2, BDH2, TRIM56, SIK2, ARF5, BASP1, MELTF, CBX5, GEMIN6, MPPED1, ASNSD1, AFF4, TMT1A, IFT70A, TRIM68, CRELD1, PXDN, SLC9A1, RAI14, TMEM184B, LIMS1, LY6K, SEMA3E, TP53BP1, CGN, DOK4, CRLF1, CACNG4, SPAG5, MED22, ZNF180, CNIH4, RAD50, ANKRD17, SBF1, DECR2, FNIP2, NOPCHAP1, FAM107B, SDHAF3, GLIPR2, PHC1, MED6, SPEN, BLVRA, PFKL, RMP64, WASF2, NR2F6, TRIM67, DSC3, COG1, PUF60, PXN, TRAK1, RAB36, ALDH1L2, NUP210, PPP1R14A, DHRS4, EP400, PLCG1, S100A10, SLC35A1, MAFG, TRIO, ZNF395, PTPRJ, TSLP, CD164, NTN3, COL6A2, ZDHHC21, DEGS1, CD2AP, DLGAP4, CALD1, MGST1, ABCA5, MAPT, ZC3H15, SH3BP5, GPD2, CLDN10, NBR1, CAMK2N2, C6orf136, UNC119B, KCNQ1, CORO7, RPF2, KIF13B, TGIF2, S100Z, MED21, TBC1D5, SF3B5, TBC1D16, TSPO, SH2D3A, SH3BP1, FBXW5, PPP4R1, ATP5PO, VEZF1, KLC3, PLOD1, PSMG4, TNS2, DLG4, SNORC, PRR35, RAD54B, SEPTIN5, FOXK2, PAK1, TSPAN3, HEYL, GUK1, CREBBP, ADGRA2, RGMA, CDKAL1, TRIM2, TTYH2, ESD, GHITM, PIGS, CUL9, SMPD1, PANX2, PRDM11, DTNA, BACH1, DUSP15, RNF41, LRRC17, NDUFC2, GAPVD1, CASP10, RAB11FIP4, ADAR, INAVA, RPL36, ZNF506, DGKD, RBM20, PACS1, NPTX1, SMOX, TICAM1, SCLT1, SREBF1, DAB1, DMWD, MRPL44, NAGS, CLUH, SLC16A4, PLAAT3, SYNE2, AP2A1, PTPRF, COL18A1, PRSS8, PCDH1, NUP205, ECSIT, RGS2, PPP2R5A, TP73, IFT172, TUBGCP4, PA2G4, LTBP4, CWC15, PRC1, ZNF592, TFAM, SP6, PARD6A, MR1, RIN2, PNPT1, ERGIC3, PSMD14, LMTK3, PEX39, FRMD8, MRPL22, RBM12B, SLC10A5, THUMPD1, MT2A, C3orf49, MYLK3, ACSS1, ACBD4, RBM11, SUMO1, COL24A1, PLEKHO2, JADE2, COQ9, ZFP28, PMM1, UBXN7, TUBA8, MNAT1, SARNP, ADGRE5, KCNJ3, TRAM1, GCLC, COCH, TGFB1I1, TAFA5, SRSF10, AGAP2, C19orf38, TUBB, SH2B3, VAMP8, PCMT1, LPIN3, SLIT1, ZNF821, NUBP2, H1-3, PHACTR4, ARHGAP32, MYO5A, LLGL1, ODF2L, CEP83, DCHS1, RPL3, NEUROD2, GARRE1, ZNF48, GET4, STAC3, SCFD1, PACSIN1, ARHGEF2, AIMP1, TJP2, LUZP1, RPS19, SHOC1, PARP6, NXPH3, EXOC4, AXL, NEFM, SPTBN4, HS1BP3, COX19, COL9A1, CDT1, CDR2L, RPL17, PINK1, SSR1, ABCB8, TINF2, RPS26, MAD2L2, TRIM59, TRAPPC9, SLC35E4, CUTA, MPP3, SPRING1, USP35, PGAP4, CNP, MRPS15, ZCCHC8, CIT, ZNF862, PTPRS, GALNT14, DDB2, NKX2-5, FLOT2, SHISAL1, SLC44A2, THEM4, ZDHHC24, NRXN2, PRDM9, SUSD4, KATNAL2, MTHFD2L, AKT2, CHRM4, ATP6V1E1, SEPTIN9, LRRTM4, GNB5, POLR1G, SMOC1, TRPC4, TYSND1, KIF17, JRK, ZFYVE1, LPAR3, CWF19L2, PCNX1, VIPR1, FANCF, ZNF480, ITPRIPL2, LOC728392, BMP8B, CRTC1, RSL1D1, PRAME, TRRAP, ADGRB2, KCNB1, APC2, LRRC36, G3BP2, C12orf57, CNFN, TOPBP1, DRG1, RPS20, KLHL25, RWDD3, PALLD, DAG1, CHRNA4, DACT1, MPG, SPC25, SPRY4, ARFGAP2, H2AJ, PKN1, GRIN1, ATOH8, CAND2, ZNF345, THNSL2, GSTO2, GLIS2, REXO4, SLC6A9, MRPS10, LGALS3, MMADHC, KIF2A, ABCG4, IGSF8, TRA2A, ANKRD23, RHEB, CCNE1, WFDC2, NCKAP5, GALNT6, SAPCD2, WWP2, TMEM132B, ADAM17, MPZL2, WDR5B, IGF2, CACYBP, IRX6, MMD2, SLC5A4, MATR3, GORASP1, MICAL3, PAQR6, INF2, EVI5L, SPATA6L, FAM131A, DFFA, UBE2E1, CEND1, ZNF829, MLXIPL, FLT4, DVL2, CBLN3, SEMA3G, DNASE1, MYOZ3, PTHLH, ZNF140, MAPK8IP1, PIK3R5, TNFRSF13C, ITPRIP, HMGN2, TBC1D14, ZNF121, TUBB4A, POLD1, BSN, PAN2, KRR1, TET1, IQCE, GPT, RMC1, ZNF667, UACA, NTPCR, TMEM33, TATDN3, AKNA, CDH2, EXOC3, TENT4A, ZDHHC1, MDH2, COQ7, RNF2, CYP39A1, FBXO28, KIAA0319L, ZNF582, DCTN6, SACK1D, AK4, NUDT18, TMEM278, PRDX6, HAGHL, B4GALNT4, MARCHF8, PLEKHM2, ZNF124, NDST1, HOXA4, PLK3, GRIK3, PTDSS2, THSD4, SUCLG1, SH2D4B, TBC1D22A, ERF, ADAMTS8, KHDRBS3, PLRG1, EMILIN3, ME2, PTTG1, CSDC2, PPM1F, IFI44L, UBXN6, KCNN1, CMKLR2, KIAA1217, KCNJ8, PPP1CC, ACSL6, CLSTN3, SHANK1, ZSCAN12, FKBP7, CRIP2, ZNF550, ATG101, MNS1, CDCA5, FBXO9, NPM1, ACAD10, PRICKLE2, RIMS3, HPCAL4, RAD52, ADCY7, GLIS1, FAM110B, ZNF689, APOE, SLC4A2, POLR2K, SEZ6L2, PSPN, ESYT2, SEPTIN7, ZNF213, GSN, RUSF1, SVIL, CANT1, DYNC2I2, DAP, MIER1, DDX47, PLEC, NPTXR, MOGS, PRNP, MBD6, AKAP3, GINS3, IKBKE, CDK6, CZIB, RAPGEF1, CHCHD5, OGFOD1, SCARA5, ZNF282, TARBP1, HSPB8, LPAR5, PCBP3, ABL1, CHCHD6, KCNJ12, HEBP2, EPB41L3, EDRF1, SCAPER, NEXN, PROK2, SPRED2, PTGR1, SHD, SAYSD1, TEX30, OAS3, MYO9B, SLC13A4, PSD3, PRKRA, GNB1L, ATG10, ZNF790, PCDHGA6, CSE1L, JPH1, KIFC2, RERG, PIF1, ZNRF3, BCAR1, PRSS35, MRNIP, RPL22, CENPS-CORT, LMTK1, DOK3, ARMC1, MSC, INPP1, B4GALT2, SHANK2, LARP1, TRIM62, ECE1, PLEKHG1, DNAJC14, PACRGL, MYCBP2, MX1, KSR2, SPTB, SEC24D, PHETA1, HDAC5, FNDC5, CELF5, PPARGC1B, DCHS2, CRYZ, JTB, VWCE, ZNF551, PPM1B, USHBP1, RARS1, TMEM120A, RASD2, MPP2, ATF7IP2, VPS51, CRB2, ATRN, PLCG2, FKBP5, ACAT1, STIM1, FAR1, PDE1A, RFFL, PSMB7, MTRES1, UNK, FAM114A1, CACNG7, GNG4, MRPL4, SUSD1, SGO2, RAP1GAP, ZFP82, OSBPL5, HMGN1, TXN, ADAMTS10, STK35, NUFIP1, MFAP1, SSBP4, ZDHHC20, PDE2A, GRK5, LGI1, MAST4, SMCHD1, ARHGAP20, HOXB9, ZNF607, SYNGR3, PADI3, ABCB4, SEPHS1, DISP2, ZNF706, RNF183, ZNF569, ALAS1, ZSWIM4, ZBTB39, XKR7, CDCA8, ARL6IP5, STX1B, MINAR1, CPSF1, CA12, AGGF1, PRPF38B, TM2D1, XPO5, UCP3, PSD, PARD3, IMPA1, CEBPZOS, IGSF11, CBX2, UBE2B, KHNYN, MRPL16, EPHA5, MADCAM1, GMPPB, UTP11, LDB1, TSHZ2, SLC7A7, RPP21, TMEM256, ADAMTS2, ZIK1, SOD1, SCARF1, ITGB1, SMG6, LDAH, TFCP2L1, TLCD5, ICA1L, GCA, ZNF668, FIBCD1, OGDH, FIBIN, SNAPC5, POLRMT, DENND1A, HEG1, CFAP44, SERINC2, TWIST1, ZNF583, KATNB1, NT5DC1, PTPN13, ABHD5, CAMK1, SPEG, ZNF423, RNF4, SMARCD3, GCC1, NXN, ISM2, SH3PXD2B, TBXA2R, RNF213, CHD4, RPL22L1, KIAA1671, COL11A2, PTPRN2, PTPN3, DRAXIN, P4HTM, SYT11, TRIP13, GLB1L2, EVA1C, IMPACT, PLEKHG3, SS18L2, ADAMTS13, EXOC7, TTPA, EEF1A1, LONRF2, NEK6, PHAX, UBE2E3, CENPE, PCOLCE2, ZBTB7C, TUBA1A, IGF2R, ATP9B, SLC4A7, KCNIP3, TLX3, PLA2G15, ZFP62, DNAH17, RSPH3, CBARP, VPS37B, PER1, PHACTR1, PBXIP1, UBASH3B, CMTM4, CCDC149, SLC1A6, PPP1R14B, SEMA3C, ZNF207, ADAM15, ALDH4A1, SLC30A3, GHR, TMEM59L, SMAD9, RHBDL1, KSR1, PRXL2C, CRMP1, FDXACB1, NUP160, FAM89A, XYLT1, GMIP, RPL8, BBS10, NEU3, TMEM167A, APOLD1, AP3S2, KRAS, PRDM16, TPPP3, SPIRE1, HSBP1, FIS1, RADIL, JDP2, H2BC9, ARFGEF3, TIGD1, UBC, GGH, MAPK4, GIT2, SOCS7, MDGA1, TMEM59, TPRKB, METTL5, CORO1B, EMILIN2, CUX2, MAP2K6, SRPK2, FNDC3B, SORBS1, RPH3AL, PLEKHA4, HOXB3, RP9, ETV4, SPDL1, CACNA1G, SET, FADS2, PHYHIP, JAK1, DNAJC12, RUNX1, ADAP2, RGS12, SECTM1, THBS1, NCOR2, ZNF219, RNPEPL1, ZFYVE9, FBLN1, RBM33, DLC1, IFRD2, NECAB3, TRIT1, PIGX, SLC25A25, VKORC1, LDB3, SMAD2, PDE4A, RIPPLY2, TDRD7, PSMC6, CRIM1, PRODH, TRIOBP, MAPK8IP2, BACH2, CDH4, ZNF544, EVC, ZNF324B, RAB11FIP3, NFATC2, COL9A3, ARHGAP23, FOXO6, ST3GAL4, MAN1C1, ZNF354A, SHISA5, OAS2, RPL30, SPON1, PHACTR2, TFEB

Column: 41467_2025_59427_MOESM5_ESM.xlsx-hypome_-_KO_vs_WT-AAR2
Genes (649): ZNF610, DDX19B, TRAP1, MFAP4, PZP, UGT3A2, CIAO2A, TIAL1, LMNTD1, URI1, EID2B, NT5C1A, ARC, TMEM200C, LRIT3, ERBB4, TSPAN14, NRP2, B3GALT5, BBC3, LRRCC1, PEX6, BTN3A2, PITPNM2, GPBP1, SPATA18, PCED1A, FKBP11, SYNE1, MYDGF, PNP, EXOSC6, FAM78B, RGS17, CHD7, IDUA, WDR54, SLC25A42, TMEM151A, RAB43, RNGTT, EEF2K, MTMR9, OBSL1, CIAO1, MAPRE2, HROB, ERBB2, HDAC2, PFDN1, TELO2, PFKFB4, PRKAB1, UNC13B, AVEN, IL9, XPO7, MRPS9, LMO1, MCFD2, AADAT, CHST1, TBL2, PIGO, ZNF726, NFE2L3, MYORG, CASZ1, MAP3K5, FAM219B, SEMA4F, CCDC150, ZNF558, TMEM79, IGSF10, NFATC1, C4orf36, GRB7, APOBEC3B, CHKA, ZNF71, GLT8D2, ASH2L, RPF1, PNMA2, HDAC11, KCNA3, ACY1, ARPC5, SNRPG, DENND5B, RANBP1, DIMT1, EIF2B3, CPNE2, ZNF429, GNAS, USP20, ATOX1, GPC1, ZC3H12A, SESN2, HPF1, AK5, ZNF84, SMNDC1, USP31, SLC17A5, ZNF682, SRSF8, ARAP3, FBXL17, BSPRY, DHRS13, CDC42BPB, RBSN, TYW3, MAFF, ALG8, FGF23, SKA3, TGFBR3L, HIRIP3, MRPS31, PCLO, LEMD3, DTWD2, SNRPC, NOL11, RPS7, NLRC5, DAB2, ATP6V0E2, AUNIP, ZC3H3, ZNF891, NTS, ZKSCAN2, MRPS5, PRELID3A, VPS33A, SYNRG, GOLGA8B, ZNF708, HAUS3, KLF11, NDUFB4, RPAP3, ACHE, ASAP2, PPM1E, BLOC1S1, DTNBP1, PLAGL1, TSC22D2, SEMA4A, ACOX3, TULP4, ZNF606, SACS, TM7SF3, GTF3C6, ZNF776, SLC66A2, EID2, OS9, ZNF568, BTG2, UBLCP1, NIPSNAP3B, ENTPD1, ARRDC4, ASB16, ID4, SMAP1, FANCI, FNBP1, UBAC1, BPGM, GALNT2, IFI16, VSNL1, TSGA10, MED15, DARS1, XAB2, COX6C, TKFC, COMMD1, TSTD1, DNMT1, KCNS3, CERS6, TMEM242, DNAH12, WBP1L, G0S2, SYT9, SCUBE1, COPZ1, POLR1F, RAB27B, FAM241B, RTKN2, SDK2, IGHMBP2, LTV1, NUP107, HEXD, DYRK1A, EPHB6, CASKIN1, AOC3, ATP23, BTF3, FRAS1, ATG16L2, LRRC3, RABGEF1, XPR1, ZNF600, TNS3, RNF149, ACTBL2, MYOM2, NEMF, BUD13, FST, GSTO1, APH1B, GET1, NARF, SKA1, GAN, HOPX, RASGEF1C, PARM1, DNTTIP2, RECQL, EGR4, NSMCE4A, AMPD3, AASDHPPT, MYL6B, ENO2, TLR3, PRKCZ, CYTH3, GOLGA7B, SGCE, ATXN2L, CD1D, PHGDH, TBXAS1, GFPT1, LRFN4, YY1AP1, PARK7, RGS7, AIFM3, TLR6, ARHGEF10L, SLC60A2, WNT11, LRP1, MAN2A2, RALBP1, KLHL23, OSBP, SALL3, LDLRAP1, STMN4, ATP11A, PTPMT1, TNKS2, ZSCAN4, KCNMA1, CBLL1, DHFR, DNAJC7, TIPIN, WIPI1, SRI, TRDMT1, GLDN, ZKSCAN4, PCDHGA5, DIP2B, STRIP1, SPRYD3, VAT1L, SHARPIN, ZNF518A, E2F1, MAGOH, STON2, PLCL2, DNAH14, HVCN1, FUZ, RASAL1, RXRA, BRAF, ZNF44, ATP6V1G1, IL27RA, SMURF1, EGLN1, MCM10, PPP2R5D, RLIG1, ATG4D, KDM5A, FAM8A1, HIPK3, ATP8A2, RBPMS2, PKMYT1, HELZ, TMEM121B, UTP3, DDX60L, GNPTAB, KIAA1549, TSPAN13, SCRN1, MTSS2, VWA5B2, ZBTB42, MAN2C1, TYMS, TFIP11, ACSF3, IRS1, IMMP2L, BRD7, CDK4, EPHB1, GSC, ACAP2, ACOT13, GAS7, SLC71A1, TCF12, PRR13, SCD5, NUP133, PPP1R16B, ELOVL6, SDR39U1, ABCB1, DAXX, PSTK, TCP11L1, BIN3, STRADB, DYSF, TSPYL4, SULF1, C3orf52, UNC93B1, DNAJC10, NEK3, HS3ST5, NDUFA2, UQCRC1, OXR1, CYP1A1, TNRC6A, HIC1, MARVELD1, PSAT1, MCTP1, TXNRD3, SCN8A, ZNF337, CCSER1, CPE, ZNF577, DNAJC2, COX15, WDR31, CYRIA, ALG9, BCAR3, AMIGO1, ZNF497, COQ10B, WIZ, SPINT2, HIF1A, NMRK2, NPC1, MALSU1, LRRC34, ZNF350, KANK2, ZNF528, MAFK, HSDL2, KIF1A, FSTL5, PGBD1, PEX2, ADGRA1, EPPK1, FOXP2, MXI1, CAMKV, FBXW11, B3GALT2, SELENOS, SLC20A2, WDR90, IPO9, ZRANB2, POC5, DNAJA2, CTAGE1, TBC1D2B, PTP4A1, PRR29, OSBPL7, BCAS3, ERCC6, KCNJ1, SOX6, ZNF100, MINK1, FOXF2, KCNK12, CPT1A, OSR1, HTR6, ORC3, NLRC4, ADAMTS15, VANGL2, MRFAP1L1, ETV5, HYOU1, ZNF557, AP1S1, BSCL2, ZNF488, FGFRL1, ICAM5, CDH7, SUPT16H, KCNJ10, TTBK2, HSPA9, HSPA4L, AGRN, SNX10, ARK2N, ZNF581, PDE6C, PAFAH1B1, GASK1A, SYCP2L, CCNJ, EXOC6B, ACADVL, SLCO3A1, SLC25A28, RFC5, CYP2U1, MBD2, API5, SLC9C1, NMNAT3, ATG2A, FAM133B, GMNN, LSM2, ENGASE, RAB3GAP2, ZNF248, IKZF3, MANSC1, SNIP1, WHRN, PNLIPRP1, TEAD1, TGFA, FREM1, CRACR2B, TNC, SLC25A36, LMCD1, EPN1, GSTM2, ICA1, ISM1, TSPYL1, YIPF2, YWHAG, EXOSC9, RBBP6, TMEM221, EBPL, SLC1A3, MIB2, C1orf122, ALMS1, CALM1, ZC3H7B, HPCAL1, BCO2, POLR3A, PACS2, PPP1CB, PPP1R26, BCDIN3D, ARMH4, CSF1, BCHE, ALG2, ORAI1, RNASEL, ZNF628, XKR5, CPLX2, TFG, C18orf21, ANO6, HECTD1, SCHIP1, DUSP19, JMJD8, RIC1, FANCL, ATIC, OXSM, TMEM167B, N4BP2L2, C19orf18, POLE2, NFE2L1, ZNF404, ADAMTS17, PLPP1, GRPEL1, CEP78, USP54, ACER2, LYPD5, PANK4, FBXL19, DDX10, DCTN1, CEP350, ZFP36L2, GLMP, GNPDA2, SLIT3, ZNF525, ZNF491, ALDOA, ANAPC16, ROBO1, PDGFD, DYNLRB1, OR10A2, EFNA4, POLL, ZNF493, ZNF629, DAAM2, GSPT1, MESD, PLAC8, UBE2L3, QPCT, SNX30, ENOSF1, SAP18, SLC22A17, SAXO5, CNBP, ZNF211, CDAN1, SLC5A12, PLXNA2, CTDSP2, FBXW9, COQ6, CARMIL2, ANTXR1, C11orf68, IL18R1, KCTD6, ONECUT1, DEFA5, RALGPS1, ZNF91, TRIM48, MAGOHB, EIF2AK2, FAM163B, SLC33A2, SNX3, TRIM32, ARNT, NKAIN1, TNKS, ADPGK, MMP2, LHFPL5, PGRMC2, HCN4, ZNF738, SMARCA5, ZNF43, NOVA2, XRCC2, AKAP5, PTN, RAP1GDS1, VPS11, ANKRD37, ZNF250, SP140L, RNF38, TIPARP, TPBGL, ZNF681, NDUFA9, OTOP2, CHDH, JAKMIP1, CYP2E1, MICA, MEF2A, ASTN1, FIGNL2, SETD7, NATD1, COQ2, SIX2, RNF215, KRTAP5-7, DDX23, FRMD4A, KDM4B, PHLDA2, KAZN, GBP2

Column: 41467_2025_59427_MOESM5_ESM.xlsx-additional_DMEGs-gene_name
Genes (22): COA5, MTERF3, MRPL35, OXA1L, MRPL39, LPCAT3, CDS2, MRPS21, COX7C, ATP11B, NDUFC1, FASTKD3, UQCRH, UQCRB, LDLR, FASTKD5, NDUFV1, ATP8B2, MRPL13, COX16, ABCA7, PLA2G6

Column: 41467_2025_59427_MOESM6_ESM.xlsx-DML_KO_vs_PEMT-gene
Genes (262): SH2D4A, PRKACB, RBM11, LMCD1, PIWIL4, NMI, RGS7BP, CRH, PELO, ZNF471, HSD3B1, ZNF493, EYS, SMCP, RPL6, GPC6, RGS5, TMEM81, DLG1, SALL3, SPOCK3, MITF, IFNG, PIK3CB, C1orf94, TBPL1, EFCAB12, COL6A5, MYH1, OSBPL1A, NUDT3, OR2M5, DDC, CSN3, CRIM1, CHD9, PKIB, NPEPL1, TTC21B, TLR10, RDM1, LRIT3, PHOX2B, TRIM47, NACA2, ITGA1, P2RY2, ABCA6, TYR, CSN1S1, ZIC4, MT1F, SFRP1, IMPG2, PDE1C, GHR, IFNA2, ZNF268, C2, SLC44A1, MARCO, TMEM242, NPS, ZNF106, OR2T4, DLG2, PAPSS1, OLFML1, KRTAP3-2, SMAD9, HPD, TRHR, ACSS3, MAP3K9, CALHM4, HTN1, RASSF6, TRIM49D2, SH3TC2, GRM5, PACC1, DHRS9, HAT1, TRPC6, RP1, KCNK9, SUMO4, SLC35D2, ENTPD1, HNF4G, MTUS2, NR1I2, PTPRQ, SAC3D1, PPP1R17, SUN1, OR13C8, CPNE4, NHSL1, FBXO38, EEF1E1, AIG1, COL6A3, SPINK4, LYPD1, GBA3, DZIP3, ARHGEF26, GRIP1, TMEM144, ATXN7L3B, SLC7A1, SLC22A17, COMMD5, PPP3R2, FBXO34, STARD6, MYH4, TRIM22, HTN3, MMP15, CCDC198, PDE3A, ORC4, STX19, ATP13A2, BCAR3, ZNF814, C11orf65, CARMIL2, DSG1, GPATCH8, AQP11, C1orf198, MRPL3, AGMO, HBG1, XIRP2, MBOAT4, PKIG, GRAMD1C, OPRM1, OLFML3, ZNF728, SPP1, CDH7, MS4A6A, KRR1, OR5K4, DUSP19, ODAM, SMAP2, CUX2, IRF4, SUCLG1, PHF20L1, GPR65, NUCKS1, RNF43, ARHGAP42, LACTBL1, BDNF, GALNTL6, SPRY1, FZD6, FGF7, KRTAP3-1, SLC36A4, PRKAB1, EDARADD, DCDC2, PTPRD, TMEM219, WDR72, SP3, DUSP23, GLYAT, TRIML1, CIT, AVEN, SULT2A1, VAT1L, IQGAP2, MTUS1, RBP7, MUC7, ANKRD1, MATN3, STATH, TSPAN11, POU6F2, GTF3C6, TSHZ2, RBM47, UBASH3A, MMAA, AJUBA, SCN11A, ABHD10, ZNF667, SPATS2, CD55, TENM3, SYNPR, AHCTF1, STRA6, ATF7IP, ZNF682, ACTL6A, CNGA1, MYLK3, ATP8B4, SLC26A7, ZNF556, ANO3, NIN, RHOBTB3, ARHGEF38, ADAM29, NRM, EPHB1, IGFBP7, KLHL31, PIGZ, SUN3, SLC23A2, KLRC4, B3GALT1, ATP5MJ, DAG1, FAM186A, ITPRIP, LY86, ENPP3, NCK1, PDE6C, SRBD1, AFP, MED21, IL33R, LDAF1, CCL8, TMPRSS11B, WIF1, TMPRSS11F, PARP14, TTC19, HJURP, TAS2R39, TRIM34, MCTP1, NOX3, NES, TEK, CREB5, FILIP1L, DYRK3, CCN2, MYCT1, MSANTD3, RPRM, KRT80
